Source: Rummagene, which extracts columns of genes from supplementary tables. Genes are given as human symbols even where the study used another organism, and not in the table's order.

Genes (13): DNM1L, FGFR4, FIS1, GAPDH, MAP1LC3A, MFF, MFN1, MFN2, MTFP1, MTFR1, MTFR2, OPA1, TOMM20
Column: mmc1.pdf-0-Unnamed_0; mmc4.pdf-18-Unnamed_0

Genes (9): DNM1L, FIS1, MFF, MFN1, MFN2, MTFP1, MTFR1, MTFR2, OPA1
Column: mmc4.pdf-4-Unnamed_12

Genes (5): FIS1, MFF, MFN1, MFN2, OPA1
Column: mmc4.pdf-4-Unnamed_15

Paper: PMC12666565
